Paper: PMC12183212
Gene lists read by software from the paper's tables and supplementary files (Rummagene). Names were converted to human gene symbols, whatever the organism studied; row order is not kept.

Column: fimmu-16-1546441.nxml-Table_2-Probe_Label
Genes (32): BLM BRCA1 BRCA2 BRIP1 CHEK1 CHEK2 CLSPN DNA2 DTL EME1 EXO1 FANCA FANCD2 FANCI FEN1 KPNA2 LIG1 MLH1 MSH2 NEIL3 PARP2 PARP3 PCLAF POLE RAD51 RAD51AP1 RAD54B RAD54L RPA3 TIMELESS UBE2T XRCC2

Column: fimmu-16-1546441.nxml-Table_3-Probe_Label
Genes (38): ATM ATR BLM BRCA1 BRCA2 BRIP1 CHEK1 CHEK2 CLSPN DNA2 DTL EME1 EXO1 FANCA FANCD2 FANCI FEN1 H2AX KPNA2 LIG1 MLH1 MSH2 NEIL3 PARP1 PARP2 PARP3 PCLAF PCNA POLE RAD51 RAD51AP1 RAD54B RAD54L RPA3 RUVBL1 TIMELESS UBE2T XRCC2
